Paper: PMC7186229 (part 1 of 3)
Source: Rummagene, which extracts columns of genes from supplementary tables. Genes are given as human symbols even where the study used another organism, and not in the table's order.

Column: 41421_2020_157_MOESM2_ESM.xlsx-S3-NK_T_DEG-gene
Caption: the typical marker expressions and their unique distributions (Fig. 2b; Supplementary Fig. S4a, Table **S3**)  Supplementary Tables S3-S11
Genes (1636): B3GALT2 TC2N AKNA FKBP2 RPS5 YWHAH RAB5IF XBP1 CARHSP1 STX8 MZT2B AQP3 H1-5 HOPX USO1 CCL4L2 RPL18 ID2 RFC5 PHF19 HHEX ASPM ITGB7 ARHGEF3 RNF181 LYST AIF1 HACD1 SUMO3 HAT1 SIVA1 ANKRD28 HS3ST3B1 GSN RPS20 LZTFL1 MZT2A EOMES POFUT4 CTBP2 KLF6 TPGS2 HMGA1 TNFAIP8 INPP5D ARPC4 TPT1 MPG TAP1 SDF2L1 ITGAD RUNX2 RPL17 PRR5L ITGB1 FHL1 SLC15A4 TRMT112 SASH3 PBXIP1 DCAF11 ISG20 XRCC6 CAPN12 RPL7 HIPK2 RBM8A ANP32A INSIG2 NASP KPNA2 SH2D1B SAE1 ADAM8 CITED2 CES1 SUPT4H1 PXMP2 H3-3A XCL1 BLOC1S1 HLA-DQA2 ZEB2 RPL37A RACGAP1 STK17B CSNK1G3 S1PR5 HMGB1 KLRC1 AURKAIP1 APOL4 KDELR2 GNLY PPP1CA H1-3 GBP2 CD27 COX8A RPA3 H2AX PLAAT4 SNRPD3 BLVRA HLA-DRB1 GNPTAB PHB1 KIR2DL3 TNFRSF18 BARD1 POU2F2 KIF2C SAC3D1 HSPD1 HLA-DQA1 CXCR6 IRF8 ANXA5 GYPC SLC4A10 MYCBP2 GIMAP1 DUSP23 ZWINT PTPN7 STK17A CDCA3 DUSP2 CTLA4 KPNB1 RPL22 ARID5B P2RY11 AGTRAP ROMO1 TRAPPC1 TNFRSF25 NDFIP1 ZMYM2 CORO1B HADH FKBP1A RAP1B UBE2S DNMT1 PIN1 HNRNPR CCNA2 SH2D2A KLRF1 BUB3 GPANK1 SMC1A RPS3 ANXA1 COMTD1 PYHIN1 LIMD2 PRPSAP1 ATOX1 COMMD10 SGO2 PKM TRABD2A GNGT2 CCNB2 NME1 FDPS DAZAP1 CCL4 UBE2F SYPL1 UBA2 CD33 TRA2B LST1 RUNX3 CEP78 RFC4 CENPE SUPT16H CDK2AP2 RAD9A NCR3 LSM3 HLA-DPA1 ABRACL STOM DDX3X MYC ARHGDIA CASP4 XRCC5 DDB2 SEPTIN11 CD3E FMNL1 ITGB3BP RASSF1 RGS10 CDK4 ANXA2 FLT3LG PTTG1 RNF125 RNASET2 ARPC5L ITM2B RRBP1 DCLRE1C CD82 PAXX DCTPP1 MND1 ITGB2 SLAMF7 GINS2 ITM2A CD96 EIF3I PTPN6 CENPN IGF2R POC1A GLRX PTGDR H2BC21 HLA-A KNL1 CISD2 CD40LG UQCC2 PYCARD GGH HLA-C HLA-DQB1 FASLG MCM6 PREX1 RNASE6 CD38 CKAP2 PSMB10 MRPL14 FCMR SFPQ IQGAP2 CIRBP PSMB9 RBM7 DDX17 SLC25A3 TOX HSH2D PRIM1 LSM2 RESF1 FANCD2 ZNF276 RPS25 SARAF UROS ATP1B3 CHD9 MRPS16 HLA-DPB1 SNF8 NDUFS6 GLIPR2 IDH2 ORAI2 GBP5 EMC9 SKAP2 LIF COX5A HNRNPUL1 TPX2 PSMB2 ELAVL1 TCF19 FYB1 ATP5PF PFN1 HELLS SRSF5 TPI1 SKA2 CHD7 CLDND1 PEBP1 RPL24 SPOCK2 CMTM8 CYTH4 IVNS1ABP C12orf75 ZNF280D KHDRBS1 RORC OASL NDUFB2 ZG16B GABARAPL1 CD28 FBXO6 ZBTB16 CHST12 GPAA1 PRDM1 SYTL3 NHP2 RPS28 IL10RA VCL RPSA LTB NCF4 ACTN4 COMMD7 EIF3A N4BP2L2 FAS HDDC2 TRIR DST RPS23 MRPL18 PTGER4 RPS18 NSD2 PRR11 CHCHD3 OXR1 ZFP36L1 GSTO1 NCAPH2 CENPH PDIA3 TBX21 DDIT4 ORC6 HPGD TNFSF12 ID3 SPINT2 CD320 CENPW IL18R1 ACAT2 HLA-DMA TCEA3 DSCC1 TFDP1 TXK RBMX AFF3 NDUFB8 IL12RB1 IFI16 PIMREG SLC16A3 TCIRG1 P2RY14 STN1 CDC42SE1 WDR1 EVI2B FANK1 TCF25 MAGOHB ENSA CCL3 CTSC YWHAE PPP1R2 CCL5 LAGE3 NDUFB10 MELK ECHS1 SPRY1 EIF2S3 PLEKHF1 HSD17B4 DDT CD300A G6PD KIT RPL7A UHRF1 ZBTB38 RPL14 DTL PPP1CC PRDX1 HPRT1 CDK2 SPTSSB PMVK TALDO1 TIGIT CCT5 IKZF2 NDUFA2 PPDPF NCAM1 ANAPC16 RPL35A PCBP2 RAB8A CD84 PSMB8 ASF1B DNAJC9 H1-2 ACAP1 BTG1 FIBP FYN SVIL TESC ABI3 CYTH1 LY6E POLR2L NFATC2 HSP90AB1 FANCG NELL2 FOS TBC1D10C LAPTM5 CAPZA1 NECTIN2 CCND3 DRAP1 HAUS8 ELOVL6 ARAP2 POLR2K CRTAM RTN3 SMC2 NONO POLD2 CDCA5 APLP2 TOP2A SRSF7 CST3 SNAP29 TOX2 RPS8 RAB11FIP1 NFKBIA AURKB SPATS2L CD55 HLA-E CCR5 OTUD5 DNAJA1 LTA FOXP1 MXD3 JAK1 TMPRSS3 ALDOC SELL SEC63 SERF2 NOSIP HJURP GMFG IFNAR2 ELP5 NSD3 LMNB2 SUMO1 POP7 RPS9 H2AZ1 RTRAF PSMA2 ATP5MC3 CD63 ATG3 UBE2T ITGAM DOK2 COX6A1 RPL10 TNFSF4 DERA PRAM1 TPST2 SPTLC2 LDLRAP1 PTMA SAMHD1 STX17 SCP2 TSPAN32 NRM BANF1 PRMT2 CDK1 GPR65 MBP CKS1B CD160 SLC25A39 NDUFB11 PDZK1 SNRPB CASP1 SNX10 C21orf58 CKAP2L LEPROTL1 KIF22 TPRKB CCDC88C LAMTOR2 HNRNPF EML4 CD2AP DYNC2I2 RAB29 PRKDC MZT1 CLIC1 CCNG2 RANBP1 SAT1 KRCC1 BPGM RHOH CBX5 CCT8 PECAM1 CTBP1 VRK1 EEF1G APBA2 FUBP1 STARD3NL IGBP1 SOD1 LCK PSMA3 GPR174 RPL10A PLEKHA1 KLHL6 TMEM123 ZCRB1 RAP2B TTC16 FAM111B ITGA1 MT-ATP6 ICOS HOXA9 EIF5A GRAMD2B CENPA SLA TIAM1 CFH PDIA6 BIRC5 EXOSC8 RPS6 ELOC ADGRG3 CDCA2 FABP5 CDC45 RPL19 TPR RPS4Y1 TMSB4X TMEM141 EZH2 CHI3L2 SPC25 ARPC2 HNRNPA2B1 DPM2 TGFBR3 ACTB RCAN3 ITGAE RORA BCO2 ENO1 RNF213 CDCA4 CX3CR1 TAGLN2 NPDC1 GZMH BTF3 CCDC18 TCEAL8 IL2RA KRT86 H2AJ CA2 HINT2 MIDN ITGB1BP1 MAP3K7 MGST2 JCHAIN SNRPD1 BST2 IL1R1 EIF3G CCT6A POLR2G TMEM109 BCL2L12 CELF2 RIPOR2 VASP BRCA1 LBH AKR7A2 ZBTB20 GZMA DHRS7 MEA1 RPL31 H2AC6 IFNGR1 MT1X SGO1 ILF2 AHR IKZF3 SUMO2 NUDC MDFIC RPS27A SEL1L3 STOML2 UBE2L6 RGCC PTPN4 PPIF CD8B VAMP8 RPL5 DBI HSP90AA1 UQCRQ SIT1 RPS14 LPCAT1 SRSF2 UBE2J1 CDC6 HMGN1 IL18 MYO1F BAZ1B CCT2 NDUFV1 TTN LIMS1 TCP1 SLC25A11 FLNA VWA5A NUCLEOLIN MYO1G DLGAP5 CCNB1 LMO4 ACYP1 TYMS PSMA7 FXYD7 CACYBP HNRNPD SEM1 MIB2 SYNE1 MBOAT7 NDUFS8 UNC93B1 SEC62 PLP2 EBP GNB2 PDCD5 PABPC1 IFNGR2 TASL PTBP1 ADA COX17 SRPK2 PASK EMP3 TROAP MYDGF ELK3 UBE2C CALM1 MPST ATP5MG LSP1 MKI67 THRAP3 SPRY2 RPL21 FHL3 LSM5 RBBP7 PA2G4 PSMB6 RPS2 TRADD SELPLG UPP1 IGFBP7 GSTK1 CD6 DYNLL1 FIS1 FAM3C PDLIM1 CIP2A SNRPC TEX30 RER1 STAP1 LAT2 MAL CCL3L1 PCSK5 HNRNPAB CLIC3 PMM1 NFATC2IP SCN1B GMNN ADRB2 RPL4 SH2D1A AP3S1 LYN SRI SLAMF1 TLK1 FKBP5 SPON2 KLF2 LDHB PTPRE E2F1 MCL1 CD3G PPIA RFC2 FHIT PTGDS CFAP20 NUP210 NAP1L1 H4C3 GGA1 PLCG2 HNRNPA1 IL7R ARHGAP9 NDUFAF3 PSMB1 POLR3K KLRG1 NOP53 MAD2L1 EZR MAF EIF2S2 YARS1 CEP55 RPL18A GUSB NUSAP1 SNRPA1 SCCPDH SOCS3 CD48 TYROBP MCM10 AP2M1 KLRC2 BZW1 METTL9 CKLF ATP5MF ARPC1B TCF4 ADGRE5 NRIP1 UQCRH LRRCC1 PTPN18 GPR18 SET DPP4 TTC38 DNPH1 PIF1 TLE5 BAX PATL2 MT1E MPC1 PRDM16 SNRNP25 SAMD3 NCOA7 ABHD17A RAD21 PDCD6 UNG EIF4H OAZ1 COPE FXYD5 NABP2 RHOC KIFC1 DUSP6 PTGER2 RCBTB2 S1PR4 RPS10 CD247 UBE2A PCDH9 IFI27L1 VPS29 USP1 PDCD4 RPL41 RRM2 NOTCH2 LIG1 PGLS PRNP MMS22L RNASEH2C SERPINE2 TNF GADD45B MT-ND5 PSME2 SMC3 MRPL51 ARL6IP1 CNN2 ATP5F1B BIRC3 KIR3DL2 LAIR2 RPA2 NDUFA12 LBR FOXM1 HOXA10 LAIR1 C1orf35 CSF1 UBE2N LGALS3 ARHGAP11A GNG2 SYNGR1 SSBP3 GNAI2 NT5C ABO GNG5 PXN LDHA ADI1 CCR6 SELENOH RAC2 EFHD2 CTSH RHOG LRRC45 PPP2R5C CXCR4 YBX1 CMTM3 RPL36 RILPL2 ACOT7 CD2 ANXA6 FCRL6 HDAC9 MRPL12 MRPL52 NCOR2 CYCS WDR76 DTHD1 CXCR3 RPS13 HMMR DUT GMPS ATP5IF1 MCM3 TMIGD2 OSBPL5 RBM17 MPC2 TK1 CCDC28B RPL37 ZAP70 CXCR5 BBLN LY96 IFITM3 CDCA8 SYTL1 COX7B CNPY3 THEMIS2 AKAP13 DGCR6L MCM7 SERINC5 RAD51C TTF2 PAQR4 FAM111A TMEM107 RPL6 TUBA1B BATF RALBP1 PHACTR2 SPC24 RALY F2R PPM1G PRDX3 RHEB COMMD4 RPLP2 MRPS11 TES NUCKS1 TLN1 VMP1 NDUFC2 CST7 OXNAD1 CDCA7 FXYD1 CYSTM1 SNRPE ATP8B4 PPP3CA GTSE1 PCBP1 NAA38 IFITM1 TOB1 CMTM6 S100A10 REPIN1 SH3BP5 IL4I1 ACTN1 TSHZ2 RPS27 TIMELESS COA3 CDC42EP3 HSPB1 GUCY1A1 HMGXB4 MCM5 SKP1 MRPL23 RGS1 GSTP1 HMGB3 DCK SPTY2D1 NDUFB3 SHFL SUZ12 TIMM8B PSMA1 S1PR1 ALAS1 RPL32 PPP1R10 TPM4 NAP1L4 CD47 YWHAQ RPS27L BIN2 MIS18BP1 RACK1 ILK CLTA FEN1 COPS3 POP4 KIF20B HIRIP3 CTNNAL1 SNRPG OSTF1 PSMB3 HLA-B LTA4H PRKCB RPS19 ENTPD1 ATP5MC1 AREG FGFBP2 VIM CISD3 FCER1G NCAPH PIM1 NUDT1 CARD16 PRPF6 SFT2D1 MYL12B RAD23A WDFY2 HSBP1 RBX1 BSG PSMB7 IL6ST CENPK EIF3H RPLP0 TMPO DSN1 XCL2 IER2 PBK LTB4R ADAM28 EIF4A3 NCAPG RAB37 BEX4 NDUFAB1 TMX1 EEF1A1 CAST LAG3 RPL13 ICA1 GK5 CLEC2B GPR55 TXN2 CISH RPS6KA1 MIF PLAAT3 BEX3 H3-3B MLEC CLSPN RPL29 HNRNPA0 ARL4C ALOX5AP B2M RALB SH3BGRL3 SAMD9L APOL3 CAP1 SRSF9 PRDX5 PIP4K2A CCDC167 KIF23 SERBP1 RPL11 TXN TUBB4B RBBP8 IFNG PSMD8 FANCI GGCT FGR CCDC34 C1orf21 BCL11B RPS29 NUDT21 RPL38 RETREG1 SOX4 TNFSF14 CCR1 UCP2 SELENOM MACROH2A1 HCST NCR1 MRPL11 S100A11 CKS2 SNRPF CALM2 FES RTF1 ANXA4 RPL28 FKBP11 TNFRSF1A EIF4B PRKCH HERPUD1 ARL6IP4 CD69 RNASEH2B GTF3C1 STMN1 FN3KRP C11orf21 VDAC3 SRRM1 ZFP36L2 MYBL2 VDAC1 RPS12 SMS PSMA4 SPN TGFB1 KIR2DL4 EVL TAOK3 THEMIS LRR1 MVD MPZL2 CAPN2 UBE2I DTYMK RPL26 IFITM2 EPSTI1 PARK7 CENPU DEK HAUS1 DBF4 HSPA8 ARPC5 CD7 NDC80 PLAC8 CBX1 JUN MCM2 TBC1D4 GCSAM CYRIB MS4A1 KRT81 RRM1 TFDP2 NUF2 TMEM14B TUBA1C NUCB2 LTC4S MIEN1 RPS16 HENMT1 CYBA OFD1 RFC1 LCP1 IFI27L2 PSAP CLEC2D CHST2 RIC3 MT2A CDKN2D RPS4X REXO2 CDKN2C CORO1A S100A4 ANTKMT RAB27A SLC43A2 NUTF2 GABARAP ANP32B GYG1 SSNA1 LAMP1 NACA TNFSF10 GIMAP6 SH3YL1 ESCO2 DYNLT3 PLEK TOMM7 SSRP1 RAN CCDC12 CTSW PSMG2 RGS19 ERH PSMC3 RPL13A RPS15A TNFSF13B KDSR DNAJC1 FCGR3A REEP3 BRCA2 CYSLTR1 APOBEC3C TMEM106C PARP8 TCF7 RPL34 PSTPIP2 PTMS MEF2A PHF20 RHOA CXXC5 CIDEB ILF3 FBXO5 APMAP AP2S1 KIF11 IL32 ACP1 HM13 ASCL2 RNASEH2A RPL39L ACTG1 POLR2E CENPX TLE1 SERPINB1 RPS24 IL6R MSH6 WTAP ATP2B1 GIMAP2 DCXR ADGRG1 PTPRC NDUFB7 PHB2 COX20 ANAPC11 MIS18A RRP7A KIF15 ACTR3 TSPAN14 OCIAD2 TIMP1 RTKN2 PCNA IMPDH2 ATP5PB MANF AHNAK NOP10 CD226 PCLAF PKMYT1 DBN1 SEC11A ANXA7 LEF1 PPP4C RPS26 EEF2 LSM4 RPS6KA5 CMC1 PHF5A CDKN3 MTCH2 MRPL37 PSIP1 MTPN SESN1 ZNF683 RAD51AP1 TMEM14C MYL6 RPL36A IFI44L RPS3A NUDT14 DZIP3 MAPK1 CCDC107 PIM2 TUBB SIRPG WEE1 CHEK1 DDX39A JUNB TUBG1 IL2RB CEP57 DHFR MID1IP1 CAT CENPM CD164 SOCS1 LRRFIP1 TPM3 DNAJC15 RPL39 GFOD1 SPINK2 ITGAL NKG7 PLK1 NDUFB6 TGM2 PSMA5 OSTC NDUFB1 KARS1 GTF3C6 NCAPD3 MATN2 MCUB PDGFRB TCEAL4 SMCHD1 COTL1 CCND2 CLPTM1 DGKA UBB COL9A2 ARPC3 PTPN22 ODF2L PRF1 CCDC85B MCTP2 SMPD3 RPL30 GAPDH KNSTRN FOXP3 CSNK2B RPL23A CD5 HNRNPA3 NFKBIZ EXOSC3 PTCH2 HLA-DRB5 KLRB1 LYAR RPL9 METTL8 CYB5B CALR CTSD AKAP5 CD74 MSN KLRD1 ADTRP ATP5F1E ZNF101 NUDT8 DHRS3 PAICS AKR1C3 MAT2A HMGN2 SIGLEC7 BRD3 GPR68 RPS21 CCNC CRIP1 SYK LPAR6 HAPLN3 UQCRC1 H2AZ2 PRR5 SMDT1 P4HB MRPL57 RPL27 IFT25 PARP1 MATK TNFRSF4 AKR1B1 JAML ARL6IP6 FCRL3 CD4 CAPG ASRGL1 AOAH PIK3IP1 MTHFS JPT1 CD52 PGAM1 ACAA2 GZMK RPA1 LITAF RIN3 RPS15 ADD3 CDT1 VCAM1 TACC3 HMGB2 CD9 ANP32E TNFSF11 SMAP1 RPL23 TMEM167A YEATS4 SHCBP1 NDUFA6 BTG3 ECH1 BCAS1 ZDHHC12 INPP4B UBE2L3 CEBPD FUT7 LGALS1 TSPO IFI44 SCAF11 ATAD2 POLD3 CBX3 CALM3 BCL2A1 PFDN4 EIF5 DCTN3 CDC20 HRH2 RFC3 USP15 PGP GDE1 SMC4 GLRX3 HSPE1 CDKN2A SH3BP1 RPL12 ARHGAP11B ATP5F1C DENND2D STAT1 SRSF10 TSC22D3 LRRC59 TXNIP FOSB HDAC1 GPR171 TRAT1 ATAD5 FBP1 BID ITM2C ARHGDIB SLBP NCAPD2 MT-ND3 NOP56 MTHFD2 CD244 TMSB10 H1-10 CD59 IRF1 MZB1 RPL3 PHYKPL TIMM10 PRSS23 GZMM COX6C MTHFD1 SSBP2 PSTPIP1 NEK2 EEF1B2 CDC25B IL18RAP WDR83OS TOPBP1 HAVCR2 SRP9 LILRB1 SRSF3 CYC1 PRC1 S100A6 RERE CENPS CD8A LMNB1 MCM4 PRMT2IP MRPL27 PTPN12 CHAF1A PSMD14 AURKA UFD1 PRELID1 TSPAN4 RGS14 PPP1R18 SUB1 C1orf162 EIF3E TOR3A SUSD3 NHERF1 SESN3 CCR7 PDCD1 UTS2 CD53 POLE3 RSL1D1 CD3D CFL1 GIMAP7 SPART CHCHD2 GINS4 GZMB CD99 MRPS6 HMGN3 ETV6 TNFRSF1B MAD2L2 PAG1 CBFB CD44 RAC1 TXNDC17 APOBEC3G RBBP4 SLC25A5 SPCS3 REL DBNL SRGN POMP RPL27A NPM1 DSTN SMAP2 STING1 MTFP1 MED28 PSMC3IP RPS17 SYNGR2 PRSS35 DUSP1 FBLN5 SYNE2 TM7SF3 NR3C1 CENPF SCML4 TMEM160 BTN3A2 HLA-DRA GPR183 IL23R NDUFV2 C1orf56

Column: 41421_2020_157_MOESM2_ESM.xlsx-S4-LrNK_and_T_DEG-gene
Caption: the typical marker expressions and their unique distributions (Fig. 2b; Supplementary Fig. S4a, Table **S3**)  Supplementary Tables S3-S11
Genes (228): FGFBP2 ANXA4 DUSP2 TMSB10 CES1 CCL4L2 CXCR6 ASCL2 PXN DENND2D SRPK2 PYHIN1 DIP2A SH3BGRL3 CD3D NKG7 CD74 CMC1 APBA2 CCDC107 CYTH1 PILRB TGFBR3 CD160 CLIC3 TTC38 NUCB2 ARHGAP9 TTC16 ARPC2 NDUFB2 CD3G CDC42SE1 MYO1F CD5 KLRC1 RHOC EMP3 PTGDS PTGER2 LYAR TIGIT CAST TYROBP DOK2 CD7 YWHAQ TPM4 UPP1 CAPG CDC25B RAP2B MSN STING1 AHNAK PAG1 ITGB2 RGS1 CISH TMEM14C MYO1G RASGRP2 PDCD4 HOPX S1PR5 TSC22D3 S100A6 CDC42EP3 HLA-DQA1 CEP78 KLRD1 ZEB2 PLEK KLRB1 CYBA P2RY11 RAP1B ITGB1 CLEC2D GCSAM CNN2 CCL3 HLA-DQB1 SUSD3 EOMES ADGRG1 SPN FLT3LG CCL4 SAMD3 TNFSF10 S100A4 CD8B FABP5 JAML SCP2 S100A10 CCL3L1 TMBIM1 ANXA1 PTGDR ARL4C OFD1 ZNF683 HLA-DMA PATL2 PLAC8 FLNA LTB XCL2 LAIR2 C1orf21 FCGR3A SH3BP5 DUSP1 VIM SYNE2 S1PR1 CX3CR1 LGALS1 CD320 ITM2C CCND3 CD9 MT2A GPR183 STK17A XCL1 LDHA RIPOR2 FYN CD52 PRMT2 CALM1 RASA3 COTL1 ITGB7 CD69 CD27 PRDX1 APMAP ATP1B3 GLIPR2 MT1E PRKCB CALR LGALS3 DSTN ANXA6 DTHD1 SPON2 SIRPG PPP2R5C GNLY ITGA1 SSBP3 CD226 TLE5 CRIP1 CKLF TIMP1 S100A11 P2RY8 TSPAN2 TOB1 TBX21 NDUFB7 NCOR2 RGS10 ARPC5L XBP1 SELPLG CLU EBP HLA-DPA1 GTF3C1 BATF CD6 STK17B PLEKHA1 PRF1 PLAAT3 CRTAM ANXA2 CD8A ALOX5AP BIN1 CXCR3 SIT1 KLRF1 CALM3 TSPAN32 S1PR4 TSPAN14 PERP C1orf56 KLRG1 TPST2 SCML4 SH2D1A KLF2 GLRX ADRB2 GZMK GZMB SHFL GNG2 VCL IL2RB BIN2 AOAH HLA-DRA EFHD2 RGCC C12orf75 IL7R PLP2 SPOCK2 PRSS23 PDLIM1 GZMH MT-ND5 SRGN UCP2 CAPN2 CCL5 LITAF CD47

Column: 41421_2020_157_MOESM2_ESM.xlsx-S4-LrNK_and_T_DEG-gene_1
Caption: the typical marker expressions and their unique distributions (Fig. 2b; Supplementary Fig. S4a, Table **S3**)  Supplementary Tables S3-S11
Genes (278): ANXA1 FOS GZMB RPLP0 HLA-DPB1 CST3 IL4I1 PRKCB EEF1A1 LSP1 EBP LY6E LST1 RASSF1 HLA-DRB5 NDUFB7 CES1 TSPAN2 OXNAD1 CHST12 JUN FKBP11 GYG1 SATB1 ABRACL SRPK2 PTGDS F2R SYNE1 SCP2 LYAR ADGRG1 BTN3A2 TES ITGB2 CYBA TIGIT HLA-DRA FCGR3A P2RY14 IL23R CCL5 UPP1 ARPC2 FYB1 TSPAN15 UCP2 LPCAT1 ASCL2 CKLF CEP78 KLRC2 TNF LGALS1 CD27 MYO1F ARL6IP1 RORC C1orf21 DBI SIRPG CD160 KLRD1 CXXC5 CX3CR1 GPR171 TPT1 RAB11A AQP3 CD300A P2RY8 TSPAN32 C12orf75 CD40LG AHNAK RAB37 TIMP1 TMSB10 TPST2 ADAM8 TECR S1PR5 HLA-DPA1 CDC25B SELPLG DSTN TTC16 CLU GNG2 ALOX5AP RAB29 TNFRSF1B CHI3L2 SH3BP5 FGR CDC42SE1 DOK2 TBX21 ARL6IP5 PDCD4 CRIP1 SUN2 IFI44 NHERF1 CD52 UBE2F EFHD2 FEZ1 CCR1 CTSA CCL3L1 MBP LPAR6 CD99 PLP2 TRAT1 ATP1B3 TLE1 ABCB1 BIN2 NCR3 VCL P2RX5 ZBTB16 NMT2 HLA-DRB1 TOB1 CD320 CTSH CD226 ITGB1 CTSW FCRL6 EOMES FGFBP2 RAP2B TGFBR3 TSPAN14 PLAC8 STK17B NKG7 SUSD3 S100A11 CD74 SH3BGRL3 DYNLL1 ANXA6 PFN1 MCUB CD8B TC2N GLIPR2 IFITM2 CD3G CD63 TLE5 SESN1 S1PR4 VASP CLEC2D KLRC1 CIB1 IL18RAP PLEKHA1 BTG2 TSC22D3 B2M SPRY1 ITGA1 LGALS3 IFNG XCL1 SPOCK2 TMIGD2 RPS26 CEBPD CD28 TNFAIP8 ATF7IP2 LTB APOL3 PATL2 YWHAH S100A10 TTC38 HPGD SSBP3 CASP1 SPN NFKBIA LITAF MAF ANXA4 ADD3 EMP3 COLQ SLAMF1 RIPOR2 MIEN1 RPLP1 ZFP36L1 CLIC3 PRR5L SYNE2 GZMK ITGB7 IL10RA PXN STING1 DUSP1 GNLY C1orf56 GPR183 TNFSF14 CXCR3 PHACTR2 CD69 SAMD3 RGCC ODF2L GSTP1 S100B S1PR1 TMEM107 LAIR2 ZEB2 KLF2 DDIT4 ZNF683 IL7R KLRG1 B3GALT2 XCL2 RAP1B IQGAP2 SLC4A10 CMC1 SUB1 GNPTAB PLEK CD47 CCR6 FOSB CST7 KLF3 RPS13 KLRB1 PRF1 GBP5 CXCR6 COTL1 TNFRSF25 GZMH CD96 APOBEC3G JAML CCND3 LBH PRSS35 OASL SPON2 FLNA RHOC SAMSN1 IFNGR1 CD7 LILRB1 CAPN2 BATF RASA3 DPP4 RUNX3 PRSS23 MYO1G RASGRP2 EEF1B2 CD8A GPR174

Column: 41421_2020_157_MOESM2_ESM.xlsx-S4-LrNK_and_T_DEG-gene_2
Caption: the typical marker expressions and their unique distributions (Fig. 2b; Supplementary Fig. S4a, Table **S3**)  Supplementary Tables S3-S11
Genes (379): DHRS7 RGS1 FOS UBE2F ORAI1 CXCR6 RPS8 ITGAM GLRX SELL PTMA RCBTB2 LIMD2 PIM1 UPP1 GRAP2 NDUFB7 CHST2 ZFP36L2 STMN1 FHL3 IL10RA S1PR1 GNG2 CCDC167 RAB11FIP1 SERPINB9 NHP2 TNFSF10 ABRACL TTC38 IKZF3 CEBPD NCR3 ARL4C BIN2 PSTPIP1 PLAC8 S100A4 RPLP0 IRF8 TMEM141 CLPTM1 SPN IL12RB1 AKR1C3 CYTH1 CD300A RUNX3 BTN3A2 HINT1 MBP TNFSF14 ADRB2 RPL10A TOMM22 NDUFS8 RNF149 C1orf162 CMC1 SPTSSB DOK2 TMBIM1 ID2 BTF3 GZMH FTL GNLY CD3E SESN1 CEP78 PRDM1 NELFCD GZMB RPL36A KLRB1 NUCLEOLIN MIF RPLP1 SLC25A39 S100A6 IGFBP7 GZMK CD7 P2RY11 GRAMD1A IFITM2 CRIP1 CAST SH3BGRL3 CTSW XBP1 COX5A PTCH2 NCF1 GTF3C1 CYBA PA2G4 SPRY2 DMAC1 HNRNPA1 PYHIN1 KLF2 METTL9 RBM3 RPS5 HMGN1 RPL8 CX3CR1 ACAA2 OSBPL5 PPP2R5C TSPAN32 DNMT1 KLRC1 BCO2 NUCB2 LAIR2 CLIC3 F2R CMTM3 UROS FGFBP2 TNFRSF14 GSTP1 ITGB7 HLA-DPA1 TOX2 RPS24 ARPC5L RABAC1 ICAM2 SPON2 GBP2 PRR5 SPRY1 SLC16A3 CD63 ANXA1 SLC44A1 PATL2 CAPN2 EEF1B2 CAPN12 ZAP70 PTGER4 RGL4 ASCL2 S1PR5 CD48 RAP2B HLA-C IL2RG VIM CD53 BATF SH3BP5 TNFRSF1B ARHGEF3 ZEB2 SNRPD1 ARL6IP5 S100A11 CEBPB HOPX IL18 CD27 KIR3DL2 NME1 JCHAIN SH2D1A EOMES MANF CST7 CLDND1 NKG7 VAMP2 C12orf75 CLEC2D ADGRG3 MYO1F FXYD5 FCRL6 CCND3 SYNE2 RPS9 VCL HLA-A MATK IFITM3 C1orf56 PRDX2 RGS19 ARHGAP25 PCSK5 ADAM8 CALM3 RAP1B IFITM1 SERPINB1 DZIP3 EIF3G ANXA2 MPG CD96 TYROBP LAT2 C11orf21 SERPINE2 IFI27L2 MYO1G TXNIP CALM1 GYPC SUPT4H1 YWHAH FLNA RPS2 TMSB4X ANXA4 SRGN LYAR MYC TPST2 PPA1 CD3D TGFBR3 TIGIT MT2A JUNB PXN PRSS23 HLA-E TIMP1 DSTN P2RY8 GGA1 ATP1B3 XCL1 SELPLG PABPC1 TMSB10 SNX10 HPRT1 PDE7A EIF5A HLA-DPB1 RPS18 SYTL1 STK38 ALOX5AP HAVCR2 CD47 KLRG1 IL2RB MZT2A PRKCB PTGER2 LAG3 TBX21 GBP1 RAN CCL4L2 SYK C1QBP SORL1 MRPS6 VSIR PDGFRB SRPK2 PLEKHA1 H2AJ SMS MZT2B TMEM107 CARD16 TECR YWHAE CKLF PRDX6 CALHM2 TLE5 EFHD2 ADD3 CDC25B NFATC2 STK17A HLA-B RAB29 FABP5 GPR65 COTL1 FCER1G TYMS ZBTB16 RASA3 LAPTM5 SYNRG FBL PRNP CD3G LGALS1 ADGRG1 SUPT3H PRR5L STING1 HSP90AB1 TAP1 TOB1 LCK SSBP3 CD226 SLC25A3 RIPOR2 LITAF ITGB2 CCL4 BIN1 SOCS1 RASGRP2 CD99 FCGR3A AHNAK PDLIM1 PSMB9 SYNE1 HLA-DRB1 LAIR1 CD8A TKT HDDC2 HSPD1 ITM2A TSPAN14 TMEM59 ENO1 PRF1 GYG1 GAPDH TRAF3IP3 CCL3 MRPL12 IKZF1 SERBP1 RPSA CD160 TPI1 CCL3L1 PLEK EMP3 ZNF276 UCP2 CNN2 NUDT8 PTGDS CDC42EP3 TCF25 RNF145 LPAR6 XCL2 CHI3L2 GLIPR2 EVI2A CYTH4 APRT RANBP1 B2M TMIGD2 ARHGAP9 SLC25A5 DGCR6L PDCD4 CD37 HMGN2 CD52 C1orf21 TBC1D10C CDC42SE1 C16orf54

Column: 41421_2020_157_MOESM2_ESM.xlsx-S6-Cycling_NK_T_DEG-gene
Caption: the typical marker expressions and their unique distributions (Fig. 2b; Supplementary Fig. S4a, Table **S3**)  Supplementary Tables S3-S11
Genes (709): KLF2 KIF23 EMP3 GNLY CHI3L2 IFNGR1 SKA2 CD38 CTSH CDKN3 TRADD SLAMF1 TIMP1 RGS10 NCAPD2 RPS15A CEP78 LIMA1 GYG1 LTB NCR3 UBE2S LAPTM5 SELPLG PTGDS SERBP1 LDHB MYO1F RPL10A GSTP1 PRELID1 FLNA ASPM PRF1 TOP2A CD81 CCND3 MCL1 RPL39L JAK1 RAP2B RPS7 S1PR4 RPL3 UBE2F TSPAN14 COTL1 RASGRP2 CAPG CENPW CLEC11A EEF2 CD8A RPL6 SRGN FOXP3 RPS14 NCF4 ESCO2 FCGR3A UBQLN2 IFITM1 NCAPG HSPD1 TNFRSF25 CORO1B RPLP0 CD247 PERP ADD3 ASCL2 EZH2 LEF1 HSP90AB1 TMPO NDFIP1 ANTKMT MT-ND5 HP1BP3 CKAP2L NDUFB9 PSRC1 CRLS1 SPTSSB HLA-E RPL18 TUBA1A PLEK NT5C MVP MXD3 NSD2 MRPS6 LITAF FES MAF CYTIP PPBP CCNB2 TPM4 GMFG GLIPR2 PCSK5 RPL22 PNP CCNG1 KIR2DL4 KPNA2 RPL26 GPR65 SKAP2 IL2RA RPL29 PPP1CC CD5 ATP1A1 CD7 RAD21 CXCR3 CAST ITGA4 ARHGAP11A LGALS1 CCNB1 MBP MT1E CENPA TLE5 SYNE1 IER2 FUT7 ANXA5 CDCA2 PLAC8 ALOX5AP NUCB2 SH3BGRL3 CDKN2C HSPB1 ARRB2 LAT2 NDUFS8 RPL8 DEK WDR77 CRIP1 TMSB10 CNTRL HINT1 FASLG CALHM2 ADGRG3 RPS5 MATK SOX4 EZR SH2D1A KIF20B ADAM8 GPSM2 TGFBR3 CISH AKR1C3 NCAPD3 SPON2 KLRC1 PRDX5 IGFBP7 APOL3 C12orf75 AURKB PRPSAP1 RPS12 HAVCR2 CDK1 H2AJ FDXR BIN1 RPL22L1 EIF5A ANP32B RNASET2 H2AZ2 TUBB4B CD47 RAP1B RPL9 DBF4 LAT CCR6 PBK RPL7A EFHD2 RCBTB2 MPG TUBA1C METTL9 CD79A UROS GBP1 CDCA4 F2R RUNX3 RPL21 MIS18BP1 TMEM230 ESYT1 SASH3 YWHAE FGR FBXO6 SPN SLC16A3 CDKN2A CDKN2D CD70 RPS27L VMP1 RPS3 MT-ND6 PLAAT3 PTTG1 IGFBP4 PDLIM1 CALM2 GALM GBP2 SPINT2 MIF SAC3D1 C12orf57 TOB1 GTF3C1 LIMD2 CHST2 GZMB ZMAT1 KNSTRN HLA-DMA ZEB2 TFDP2 LEPROTL1 CTSW CD82 C1orf162 CD53 ARPC5L ID2 TMSB4X HSH2D FTL HJURP CAPN2 ITM2B TMEM123 RPL39 LYAR EEF1A1 ANP32E RPS3A PYHIN1 RPS27A HLA-C SFT2D1 CD3D UBB GZMH SMDT1 C21orf58 HLA-DRB1 ADGRG1 UBE2C CCDC28B ICOS B2M RRM2 ARHGDIB KNL1 KIF22 TXK BIRC3 IFITM3 HDIP1 MAL FAM111B HLA-DQA1 ORAI2 MYDGF SMAP2 CEBPD RGS1 SOCS3 NHLRC3 BUB3 SRPK2 CCL3 GLRX FGFBP2 TESC CST7 JAML BEX3 RAB11FIP1 CAPN12 RGCC MCM5 ARL6IP5 CRTAM JUN VSIR NEK2 IL18 SLC44A1 NOSIP GPR171 IL12RB1 GNG2 SAT1 AFF4 RHEB C1orf21 FABP5 S100A11 S100A9 THEMIS LRRFIP1 BAK1 IFI16 SRSF8 NPDC1 CLEC2D RPL41 H4C3 SUSD3 CD3G KIF11 PPA1 RPL13 KIFC1 DCTN3 SMC2 CD2 NCOR2 BIN2 CD27 HMGB2 PRAM1 AHNAK CYBA TNFRSF18 RPL18A SRGAP2B TPST2 S100A8 CDC42SE1 LBR CKAP2 CA2 PKMYT1 IL18RAP CKAP5 STAT1 PRDX2 ADRB2 GZMK XCL2 NFKBIA ANXA4 TC2N SSBP2 SLBP PAG1 MPHOSPH8 SH3BP5 HLA-DPA1 STK17A FCER1G SERINC5 TMEM14B CXCR6 ZNF706 RILPL2 CD8B ITGB2 JAKMIP1 RPL14 BAX RPS10 HLA-DPB1 CHCHD10 JUNB H1-2 CTSB LMNB1 CNN2 HOPX EBP KIF15 RPS28 FURIN CENPF CKS1B MT2A RPL4 RPS9 CD84 TNFSF10 TUBB RPSA RPL31 HEBP2 DHRS7 ITGB1 RACGAP1 RPLP1 SEPTIN9 DLGAP5 RPL23 C1QBP DSTN CD59 PRDX1 SLC43A3 DPP4 RIPOR2 PLP2 CCDC34 PRR11 PLK1 TMEM14C CEP152 KLRG1 PPP2R5C PLEKHF1 MS4A1 TOX UCP2 ATAD2 RPS24 CDC25B STING1 BID KLRD1 HLA-B SUN2 RPS2 MT1X MAD2L1 TYROBP AURKA RPL34 ITM2A TNIP3 ICA1 CHST12 NDUFB7 RPL37 FOXP1 TBX21 SPOCK2 RPL27 ARL4C SYNE2 GALE SLC5A3 H2AZ1 CDCA8 ARHGAP9 FASTKD2 IL10RA CD52 RPS4X CEP55 NUSAP1 RPS8 BIRC5 AQP3 LIMS1 SYK POU2F2 IL32 NPM1 ZDHHC12 SERPINE2 NKG7 PRC1 SPTSSA PDE6G MZT1 HMMR FKBP11 RPL17 TUBA4A LGALS3 TIMM8B G6PD EEF1B2 S1PR5 CD3E RPS11 KLF3 HLA-DRA TPT1 RTKN2 CDCA5 ELP1 STMN1 CCND2 CDC20 PIF1 COMMD7 FYB1 SGO2 SSBP3 H1-5 LAIR2 BTG1 KIF5B SPC25 CDCA3 REXO2 GBP5 NICOL1 TCEAL9 ARPC1B DCAF7 MCUB RPS26 GSTK1 CENPE RPL5 ITGB7 PDIA3 FBXO5 ARHGAP11B KCTD5 CLIC3 FOXM1 CCR5 DENND2D CD160 TRAT1 PTMS RPL11 UBE2T IKZF1 GTSE1 PRMT2 SVIP ANLN RPS18 IRF8 TTC38 DUSP2 CD4 ATP2B1 CASP1 FAM20B TNF IL7R TACC3 SLC4A10 CCNA2 SARAF TIGIT GPR183 JPT1 PRNP CD6 PLCG2 APOBEC3G CD69 NUF2 SELL PIM1 TSC22D3 TMEM141 PIMREG FAM111A UTP14A SLC25A39 H2AX GRAP2 RCAN3 CD28 HMGB1 EIF3G TOX2 S100A6 LCK METTL8 S100B ID3 FXYD5 PPDPF CD63 CCL5 TCF7 ARL2 ARL6IP1 HMGN2 IL4I1 RPL32 RHOC RPL19 HMGB3 TRAF3IP3 TMIGD2 TRMO EVI2A CALM3 POP4 H1-3 LPAR6 LST1 TAF1D PTPN7 CCR1 NOA1 CDC42EP3 PCNA RPS23 SPC24 PLEKHA1 SCML1 IKZF3 SDCBP PBXIP1 RPL36A CD44 KIF2C ITM2C CD40LG FHL3 EML4 KIF14 PEBP1 LTA RPS6 XCL1 TNFRSF4 ATP1B3 VIM GCDH SMC4 RPL37A IFITM2 RPL7 S100A4 HPGD EOMES CTLA4 RPS29 PNRC2 PHYH HLA-DRB5 PXN IVNS1ABP NUCKS1 NPM3 SUB1 RPS4Y1 PRSS23 CD300A DECR1 CKS2 NME1 CCR7 SLC25A5 TNFRSF1B HVCN1 SIRPG ANXA2 ISG20 HLA-DQB1 STARD3NL ANKRD36C NDUFV2 CX3CR1 NDC80 IL2RB TXNIP CXCR4 DOK2 CCL4 FCRL6 GNPTAB P2RY11 UPP1 DUSP1 KLRB1 SIT1 OXNAD1 S100A10 TPX2 SPINK2 KLRF1 MYO1G EVI2B TUBA1B NCR1 RPL13A CLDND1 LAG3 ANXA1 MKI67 CMC1 ARID5B CCL4L2
